Gene lists read by software from the paper's tables and supplementary files (Rummagene). Names were converted to human gene symbols, whatever the organism studied; row order is not kept.

Genes (19): KDM6A, NELFA, CRY2, WNK1, EWSR1, SPEN, UTY, TAF15, DDX4, SS18, MYOCD, MED1, AKAP8, CDT1, ARID1A, FUS, LSM4, BRD4, AR
Column: v1.xml-Table_1-Unnamed_0

Paper: PMC12186871
